Paper: PMC12355365
Source: Rummagene, which extracts columns of genes from supplementary tables. Genes are given as human symbols even where the study used another organism, and not in the table's order.

Column: biol-2025-1147.nxml-Table_2-Gene4
Genes (7): CCL19, CCL24, CXCL12, CXCL14, CXCL3, CXCR4, RETNLB

Column: biol-2025-1147.nxml-Table_2-Gene5
Genes (6): CCL19, CXCL11, CXCL12, CXCL14, LGR5, MX2
